Paper: PMC5289481
Source: Rummagene, which extracts columns of genes from supplementary tables. Genes are given as human symbols even where the study used another organism, and not in the table's order.

Column: NIHMS70681-supplement-Supplementary_Table_2.xlsx-table_of_known_loci-Unnamed_18
Caption: 21,770 population controls imputed using the 1000 Genomes Project reference panel1 (Supplementary Figures 1-3, **Supplementary Table 2**)
Genes (19): ADCY7 ATG16L1 CD6 ERAP2 FCGR2A FUT2 IFIH1 IL10 IL18RAP IL2RA MST1 NOD2 NXPE1 PLCG2 PTPN22 SLAMF8 SMAD3 SP140 TNFSF8

Column: NIHMS70681-supplement-Supplementary_Table_4.xlsx-INRICH_overlaps-Unnamed_3
Caption: time25. We replicated this finding in our list of 241 loci (p < 10-6, **Supplementary Table 4**)
Genes (36): ADA C2 C4A C4B CARD9 CD19 CD40 CFB DNMT3B DTNBP1 GFI1 IFIH1 IFNGR2 IL10 IL12B IL21 IL2RA INO80 NCF4 NOD2 OCA2 PLCG2 PSMB8 PTPRC RORC RTEL1 SLC9A3 SP110 STAT3 STAT5B TAP1 TAP2 TAPBP TRAF3IP2 TREX1 TYK2

Column: NIHMS70681-supplement-Supplementary_Table_4.xlsx-Overlap_with_known_IBD_genes-Gene
Caption: time25. We replicated this finding in our list of 241 loci (p < 10-6, **Supplementary Table 4**)
Genes (26): ADCY7 ATG16L1 CARD9 CD6 ERAP2 FCGR2A FUT2 ICAM1 IFIH1 IL10 IL18RAP IL23R IL2RA ITGA4 ITGAL ITGB8 MST1 NOD2 NXPE1 PLCG2 PTPN22 SLAMF8 SMAD3 SP140 TNFSF8 TYK2

Column: NIHMS70681-supplement-Supplementary_Table_4.xlsx-Primary_Immune_Deficiencies-Unnamed_1
Caption: time25. We replicated this finding in our list of 241 loci (p < 10-6, **Supplementary Table 4**)
Genes (232): ACD ACP5 ACTB ADA ADA2 ADAM17 ADAR AICDA AIRE AK2 AP3B1 APOL1 ATM B2M BCL10 BLNK BLOC1S6 BTK C1QA C1QB C1QC C1R C1S C2 C3 C4A C4B C5 C6 C7 C8A C8B C8G C9 CARD11 CARD14 CARD9 CASP10 CASP8 CCBE1 CD19 CD247 CD3D CD3E CD3G CD40LG CD46 CD59 CD79A CD79B CD81 CD8A CFB CFD CFH CFI CFP CHD7 CIITA CLPB COPA CORO1A CR2 CSF2RA CSF3R CTLA4 CTPS1 CTSC CXCR4 CYBA CYBB DKC1 DNMT3B DOCK2 DOCK8 ELANE EPG5 FADD FAS FASLG FCN3 FOXN1 FOXP3 FPR1 G6PC3 GATA2 GFI1 HAX1 ICOS IFIH1 IFNG IFNGR1 IFNGR2 IGLL1 IKBKB IL10 IL10RA IL10RB IL12B IL12RB1 IL17F IL17RA IL17RC IL1RN IL21 IL21R IL2RA IL2RG IL36RN IL6 IL7R INO80 IRAK4 IRF7 IRF8 ISG15 ITCH ITGAM ITGB2 ITK JAGN1 JAK3 KRAS LCK LIG4 LPIN2 LRBA LYST MAGT1 MALT1 MAP3K14 MASP2 MCM4 MEFV MOGS MSH6 MTHFD1 MVK MYD88 NCF1 NCF2 NCF4 NCOR2 NFAT5 NFKB2 NLRC4 NLRP12 NLRP3 NRAS ORAI1 PARN PGM3 PIK3CD PIK3R1 PLCG2 PMS2 PNP POLE PRF1 PRKCD PRKDC PSMB8 PTPRC RAB27A RAC2 RAG1 RAG2 RFX5 RFXANK RFXAP RHOH RNASEH2A RNASEH2B RNASEH2C RNF168 RORC RPSA RTEL1 SAMHD1 SBDS SEMA3E SERPING1 SH2D1A SH3BP2 SKIC3 SLC29A3 SLC35C1 SLC37A4 SLC46A1 SMARCAL1 SP110 SPINK5 STAT1 STAT2 STAT3 STAT5B STIM1 STING1 STK4 STX11 STXBP2 TAP1 TAP2 TAPBP TBK1 TBX1 TCF3 TCN2 TERT THBD TINF2 TLR3 TMC6 TMC8 TNFRSF13B TNFRSF13C TNFRSF1A TPP2 TRAF3 TREX1 TRNT1 TTC7A TYK2 UNC13D UNC93B1 UNG VPS13B VPS45 WAS WIPF1 ZAP70 ZBTB24

Column: NIHMS70681-supplement-Supplementary_Table_4.xlsx-IBD-related_Mendelian_disorders-Unnamed_2
Caption: time25. We replicated this finding in our list of 241 loci (p < 10-6, **Supplementary Table 4**)
Genes (11): ACP5 COG6 GUCY2C IL10RA IL10RB IL21 LRBA PLCG2 SLC37A4 SLC9A3 WAS

Column: NIHMS70681-supplement-Supplementary_Table_6.xlsx-Sheet1-Relevant_Gene
Caption: signalling pathways relevant to the targets of anti-TNF and anti-p40 IBD therapies (Figure 3, **Supplementary Table 6**)
Genes (12): CCL2 CCR5 FOS IL12B IL2 ITGAV LAMB1 NFKB1 PLAU SOCS1 STAT4 TAB2

Column: NIHMS70681-supplement-Supplementary_Table_7.xlsx-S2_gene-QTL-Gene
Caption: 25 newly identified IBD risk loci that are associated with variation in gene expression (**Supplementary Table 7**)
Genes (14): BOK CCL20 CERKL CUL1 CYTH3 IRF6 ITGA4 ITGB8 KDELR2 NCF4 PVALB RFT1 SFMBT1 TOM1

Column: NIHMS70681-supplement-Supplementary_Table_7.xlsx-S3_exon-QTL-Gene
Caption: 25 newly identified IBD risk loci that are associated with variation in gene expression (**Supplementary Table 7**)
Genes (8): CCL20 CERKL CUL1 ITGA4 PVALB RFT1 SFMBT1 TRAF3IP3

Column: NIHMS70681-supplement-Supplementary_Table_7.xlsx-S4_exon_ratio-QTL-Gene
Caption: 25 newly identified IBD risk loci that are associated with variation in gene expression (**Supplementary Table 7**)
Genes (6): CCL20 ING5 IRF6 PVALB RFT1 TRAF3IP3
